Paper: PMC10774972
Gene lists read by software from the paper's tables and supplementary files (Rummagene). Names were converted to human gene symbols, whatever the organism studied; row order is not kept.

Column: main.nxml--Genes
Caption: to determine the level of evidence for a molecular-matched approach for each mutation detected (**Table 2**)  Potentially actionable mutations detected in tumor samplesPIK3CAARID1ANRASBRAFPTENKRASG12C
Genes (5): ARID1A, BRAF, NRAS, PIK3CA, PTEN
